Source: Rummagene, which extracts columns of genes from supplementary tables. Genes are given as human symbols even where the study used another organism, and not in the table's order.

Genes (27): PRSS8 MSH6 IKZF1 PARP1 CREBBP ARFRP1 GSK3B BCL2A1 NOTCH1 DICER1 MAPK3 CASP8 XRCC2 TP53BP1 CDK4 LMO1 JAK2 RAD54L ABCB1 SDHA FGF7 PIK3CG ERBB3 SNCAIP TAF1 FANCI GATA1
Column: BPA-35-e13300-s002.xlsx-DNA_panel-Supplementary_Table_1_List_of_genes_used_in_target_sequencing_panel

Genes (27): FANCL CRKL XRCC3 BCL2L1 PARP2 IL7R DIS3 LRP1B JAK3 TBX3 FGFR1 PIK3R1 CBFB ERBB4 NOTCH2 PTCH1 MST1R ARID1A GATA2 RAF1 CDK6 MCL1 SOCS1 H3-3A SDHB TPMT ABCC4
Column: BPA-35-e13300-s002.xlsx-DNA_panel-Unnamed_1

Genes (27): PTCH2 SDHC ERCC2 BCL2L2 DNMT3A NOTCH3 ARID1B PIK3R2 HGF TRRAP FANCM PARP3 SOX10 CSF1R CBL ZBTB2 TEK ABCG2 MDM2 INHBA GATA3 JUN RANBP2 FGFR2 MTHFR CDK8 LRP2
Column: BPA-35-e13300-s002.xlsx-DNA_panel-Unnamed_2

Genes (26): PLCG2 LRP6 FAS TSC1 INPP4B ZNF217 NOTCH4 ERCC4 ABL1 MDM4 SOX2 CTCF BCL6 PTEN CCND1 ARID2 DOT1L RARA HIF1A CDKN1A PARP4 SDHD KAT6A FGFR3 MTOR GATA4
Column: BPA-35-e13300-s002.xlsx-DNA_panel-Unnamed_3

Genes (27): DPYD TSC2 ZNF703 CCND2 CTNNA1 INSR LRRK2 ERG CDKN1B GATA6 KDM5A SETD2 TET2 NPM1 MED12 PMS2 RB1 ASXL1 SOX9 PTK2 FGFR4 PAX5 FAT1 BCOR HLA-A ABL2 MUTYH
Column: BPA-35-e13300-s002.xlsx-DNA_panel-Unnamed_4

Genes (27): MEF2B CCND3 FAT3 ACVR1B PNRC1 PTK2B MYC ATM SPEN SF3B1 NRAS ZNRF3 CTNNB1 PBRM1 TSHR EGFR ERRFI1 HOXB13 GEN1 LTK IKBKE BCORL1 FH CDKN2A TGFBR2 RBM10 KDM5C
Column: BPA-35-e13300-s002.xlsx-DNA_panel-Unnamed_5

Genes (26): CDKN2B AKT1 SH2B3 ESR1 TYRO3 NSD1 LYN FBXW7 SPOP GID4 POLD1 KDM6A MYCL HRAS PDCD1LG2 REL CCNE1 CUL3 IKZF1 FLCN PTPN11 MEN1 EP300 TIPARP ATR BLM
Column: BPA-35-e13300-s002.xlsx-DNA_panel-Unnamed_6

Genes (26): CD274 SPTA1 POLE IL7R TNF HSD3B1 NTRK1 EPCAM BMPR1A FCGR3A CUL4A FLT1 PDGFRA LZTR1 SLC22A2 U2AF1 PTPRD MERTK CDKN2C KDR EZH2 GLI1 AKT2 MYCN RET ATRX
Column: BPA-35-e13300-s002.xlsx-DNA_panel-Unnamed_7

Genes (25): AURKA BRAF ABRAXAS1 MYD88 SRC FGF10 AKT3 UGT1A1 EPHA3 PDGFRB CD79A SLIT2 CEBPA PPARG MAGI2 FLT3 MET HSP90AA1 INHBA TNFAIP3 CYLD QKI NTRK2 KEAP1 GNA11
Column: BPA-35-e13300-s002.xlsx-DNA_panel-Unnamed_8

Genes (26): TNFRSF14 PDK1 EPHA5 UGT1A7 FGF12 STAG2 FLT4 CYP17A1 GNA13 BRCA1 SMAD2 NTRK3 PPP2R1A TENT5C RICTOR IDH1 MAP2K1 NBN MITF RAC1 INPP4B AURKB CHD2 CD79B ALK KEL
Column: BPA-35-e13300-s002.xlsx-DNA_panel-Unnamed_9

Genes (26): MAP2K2 STAT3 CHD4 SMAD3 FOXL2 IDH2 RAD50 KIT AXIN1 BRCA2 MKNK1 PRDM1 UMPS GNAQ FGF14 TNKS EPHA6 ALOX12B NUDT1 CYP2C8 FANCA PHLPP2 INSR NCOR1 RNF43 CDC73
Column: BPA-35-e13300-s002.xlsx-DNA_panel-Unnamed_10

Genes (26): NUP93 EPHA7 AXL BRD4 IGF1 MAP2K4 VEGFA RAD51 CHEK1 CDH1 AMER1 FGF19 CYP3A4 FOXP1 PREX2 TNKS2 SMAD4 GNAS PIK3C2B NF1 ROS1 INSRR FANCC MKNK2 KLHL6 STAT4
Column: BPA-35-e13300-s002.xlsx-DNA_panel-Unnamed_11

Genes (26): CYP3A5 EPHB1 FRS2 FGF23 BACH1 NF2 IGF1R STK11 IRF2 ADGRA2 PIK3C2G SMARCA4 KMT2A APC PRKAR1A RPA1 TOE1 MAP3K1 BRIP1 FANCD2 VHL CHEK2 PAK6 RAD51B CDH2 MLH1
Column: BPA-35-e13300-s002.xlsx-DNA_panel-Unnamed_12

Genes (26): MPL CHUK FANCE RPTOR KMT2C PIK3C3 NFE2L2 IRF4 TOP1 EPHB4 PAK5 BAP1 PRKCI RAD51C SMARCB1 CCN6 SUFU FGF3 IGF2 CDH20 APCDD1 MAP3K13 FUBP1 GREM1 DAXX BTG1
Column: BPA-35-e13300-s002.xlsx-DNA_panel-Unnamed_13

Genes (26): DDR1 PIK3CA SMARCD1 WT1 EMSY RAD51D RUNX1 AR IGF2R IRS2 CIC FGF4 EPHB6 GABRA6 FANCF TOP2A MAP3K9 PALB2 NFKBIA BARD1 SULT1A1 GRIN2A MRE11 KMT2D CDH5 PRKDC
Column: BPA-35-e13300-s002.xlsx-DNA_panel-Unnamed_14

Genes (26): KRAS FANCG PRKN SMO PIK3CB MSH2 MAPK1 GALNT12 JAK1 SYK CARD11 IKBKE CDK12 FGF6 NKX2-1 PRSS1 ARAF DDR2 CRBN BCL2 XPO1 RUNX1T1 ERBB2 TP53 GRM3 RAD52
Column: BPA-35-e13300-s002.xlsx-DNA_panel-Unnamed_15

Genes (24): MDM2 NF1 PDGFRA TP53 CDK4 RB1 MYCN NF2 EGFR CDK6 PTCH1 CCND2 MDM4 MGMT PTEN MET PPM1D MYBL1 GLI2 CCND1 MYB TERT MYC SMARCB1
Column: BPA-35-e13300-s004.xlsx-Sheet1-Supplementary_Table_3_List_of_CNS_tumors-related_genes_analyzed_by_the_Heidelberg_Classifier

Paper: PMC11835445
